Paper: PMC8849335
Source: Rummagene, which extracts columns of genes from supplementary tables. Genes are given as human symbols even where the study used another organism, and not in the table's order.

Column: sciadv.abj8618.nxml--Unnamed_0
Caption: MKs were stained with the corresponding antibodies (**Table 1**)  Antibodies.FITC, fluorescein isothiocyanate; PE, phycoerythrin; HLA, human leukocyte antigen; IgG, immunoglobulin GMICBPVRCD51CD168VEGFR1CIP2AANXA1VimentinCD41CD42CD235CD71HLA ABCIgG control
Genes (9): ITGAV MICB PVR TFRC ANXA1 HMMR CIP2A ITGA2B FLT1
